Paper: PMC8519730
Gene lists read by software from the paper's tables and supplementary files (Rummagene). Names were converted to human gene symbols, whatever the organism studied; row order is not kept.

Column: fneur-12-713293.nxml--Unnamed_2
Caption: elevated acetylation in glioma with seizures, while downregulated ACAA2 may contribute to reduced acetylation (**Table 1**)  Acetylation-associated enzymes obtained in three paired samplesACAT2ACAA2HDAC2NAA15HDAC6NAA50ATAT1NAA35NAA10NAT14AMDHD2SIRT2NAT10SIRT3SIRT5HDAC1SAP18HAT1CRATDLATACAT1
Genes (21): NAT14, CRAT, ACAT2, DLAT, NAA10, NAA15, HAT1, AMDHD2, HDAC6, SIRT5, NAA35, HDAC2, SAP18, ACAA2, NAT10, HDAC1, ATAT1, NAA50, ACAT1, SIRT3, SIRT2

Column: Table_5.XLSX-Up_Pathway2Protein-Gene_name
Caption: carbon metabolism, biosynthesis of amino acids, TCA cycle, glycolysis/gluconeogenesis, and oxidative phosphorylation (Figure 4E, **Supplementary Material 5**)  Click here for additional data file
Genes (22): PPA2, ALDOA, GDA, GNG7, SDHA, HBB, STX1A, STX1B, MDH1, ALDH9A1, GSTO1, ACAD8, H2AZ2, GOT2, IDH2, THOP1, ACOT7, ALDOC, HADHA, NDUFB6, ATP6V0A1, DGUOK

Column: Table_5.XLSX-Down_Pathway2Protein-Gene_name
Caption: carbon metabolism, biosynthesis of amino acids, TCA cycle, glycolysis/gluconeogenesis, and oxidative phosphorylation (Figure 4E, **Supplementary Material 5**)  Click here for additional data file
Genes (76): CTSB, TUBA1B, RPS17, RPS27A, RPS3A, ME2, PYGB, SORD, SRGAP2, PPIA, RPL18A, DPYSL2, HSP90AA1, HSP90AB1, PFN1, ATP1A1, HNRNPK, RPS4X, CAMK2B, MAPK1, CFL1, RPL6, CLU, PKM, HSD17B12, ECI1, PNP, GPI, SLC1A3, ENO1, ATG3, RAN, NME2, CYFIP2, HADHB, HMGB1, RPL5, STIP1, PRDX2, PPP2R1A, ATP1B1, YWHAG, ACSS2, ALDOA, PDIA4, SLC1A2, PDIA3, CTNND1, CTSD, DYNC1H1, ATP1A2, SLC25A5, OGDH, CLTC, IQGAP2, ATP2B1, SPTAN1, SLC6A11, MSN, CANX, RHOA, FASN, MGST3, GNB1, EZR, FGA, ACSL3, RPL3, A2M, PFN2, SLC25A6, CA2, SLC4A4, YWHAQ, HSP90B1, PPP3CA

Column: Table_5.XLSX-all_Pathway2Protein-Gene_name
Caption: carbon metabolism, biosynthesis of amino acids, TCA cycle, glycolysis/gluconeogenesis, and oxidative phosphorylation (Figure 4E, **Supplementary Material 5**)  Click here for additional data file
Genes (107): PKM, MGST3, ATP1A1, MRPS9, PPIA, ACOT7, RPL18A, DYNC1H1, ECI1, PPP3CA, H2AZ2, GOT2, SORD, HSP90AA1, FHL1, EPRS1, ATP1B1, FGA, RPL3, ATP6V0A1, GSTO1, STX1B, SLC25A6, PFN2, BLVRA, GFAP, HSD17B12, RAN, SLC4A4, CTSD, PDIA4, PYGB, CLU, RPL5, FASN, CKB, HNRNPK, RPS4X, CYFIP2, SLC6A11, CRPPA, CA2, RPS27A, ALDOC, ATP2B1, CTNND1, RPL6, SRGAP2, SLC1A2, GPI, OGDH, CFL1, GNB1, HADHA, HBB, ACSS2, MDH1, ATG3, SLC1A3, YWHAQ, CAMK2B, A2M, ALDH9A1, NME2, SDHA, COXFA4, DPYSL2, MAPK1, CANX, HMGB1, HSP90B1, MSN, ACAD8, RPS3A, PNP, IDH2, CLTC, HADHB, PPP2R1A, NDUFB6, SPTAN1, ALDOA, RPS17, EZR, STIP1, PDIA3, ACSL3, DGUOK, GNG7, GDA, SLC25A5, ATP5MF, PRDX2, CTSB, HSP90AB1, HNMT, TUBA1B, IQGAP2, STX1A, ME2, YWHAG, RHOA, ATP1A2, PPA2, ENO1, PFN1, THOP1

Column: Table_4.XLSX-Regulated_list-Gene_name; Table_1.XLSX-CA1vsCA2-Gene_name
Caption: Click here for additional data file
Genes (168): ATP5MK, DECR1, EZR, PPIB, ACAD8, GDA, TMT1A, HBG1, THOP1, PDCD6IP, IQGAP2, CAPG, CRIP2, MGST3, SFXN1, ATP1A2, SNX2, FABP5, BSG, ATP5MF, SLC25A24, HM13, TPP2, NONO, ATP1A1, HADHA, RPL5, GNG7, ALDH9A1, HSP90AA1, ALDOC, TUBA1B, CTSB, ME2, SLC6A11, GDI1, LRPPRC, FIS1, MSN, STIP1, CRPPA, NME2, RPS4X, SLC25A3, ALDOA, H1-4, GNB1, H1-10, RHOA, PDIA3, CCT8, SLC1A2, MAPK1, PFN2, ENO1, PKM, HADHB, VCAN, RPL6, SLC25A5, DBI, DGUOK, STX1B, NDUFB6, CTSD, WARS1, PDIA4, EIF5A, MRPS9, TMT1B, SCRN1, LMCD1, EPRS1, GOT2, OGDH, ATP6V0A1, SPTBN1, CAMK2B, SLC25A6, FGA, SORD, ACSS2, A2M, H2AZ2, ATG3, EEF1G, DPYSL3, KBTBD11, ATP1B1, CYFIP2, IDH2, RPL18A, ASCC3, SRGAP2, PRDX2, NPEPPS, CTNND1, FASN, CFL1, CANX, RPS17, CKB, GDI2, STX1A, TBCB, HSP90B1, PNP, PLP1, SYN1, SPTAN1, PPP2R1A, HNRNPR, SURF4, MATR3, HNMT, RAN, COXFA4, YWHAQ, CPNE3, YWHAG, DPYSL2, PYGB, HSD17B12, GPI, PMP2, ACOT7, TRIM28, SYN2, MDH1, GFAP, TUFM, ECI1, BLVRA, ACSL3, ETFA, H4C1, PFN1, NBAS, CCT5, HSP90AB1, PPIA, SLC1A3, DYNC1H1, HMGB1, CISD1, PPP3CA, UBA1, RPS3A, U2AF2, CLU, ATP2B1, GAPVD1, ALDH1L1, PPA2, RPS27A, CNP, CLTC, SDHA, HBB, GPM6A, GSTO1, PTBP1, RPL3, HNRNPK, FHL1, EHD3, SLC4A4, CA2

Column: Table_4.XLSX-Up_list-Gene_name; Table_2.XLSX-Up_list-Gene_name
Caption: Click here for additional data file
Genes (35): GOT2, ATP6V0A1, HBG1, CISD1, CRPPA, HBB, GFAP, HADHA, GSTO1, IDH2, ACAD8, ALDOA, STX1A, GDA, DGUOK, NDUFB6, THOP1, FABP5, SYN2, GNG7, PPA2, DECR1, BLVRA, STX1B, SDHA, SLC25A24, ALDH1L1, ALDOC, GAPVD1, SYN1, H2AZ2, ALDH9A1, MDH1, ACOT7, MRPS9

Column: Table_4.XLSX-Down_list-Gene_name
Caption: Click here for additional data file
Genes (134): PLP1, UBA1, YWHAQ, PDIA4, H4C1, CA2, CPNE3, WARS1, HSP90AA1, CTNND1, RAN, DPYSL3, FHL1, RPS4X, PDCD6IP, CTSB, ATP2B1, PFN1, CAPG, ECI1, RPL3, U2AF2, HSD17B12, ENO1, CCT8, MSN, H1-4, RPL6, KBTBD11, SLC25A6, DBI, PKM, CLU, PPP2R1A, ATP1B1, NME2, CYFIP2, DYNC1H1, GNB1, ATG3, NPEPPS, PPIB, GPI, SPTBN1, COXFA4, BSG, ASCC3, RPS3A, HSP90AB1, CANX, FGA, CFL1, ALDOA, TBCB, EPRS1, TPP2, SPTAN1, RPL5, HADHB, EZR, SCRN1, VCAN, DPYSL2, STIP1, SLC1A2, TUBA1B, ETFA, MATR3, ACSL3, ATP1A2, SORD, GPM6A, PDIA3, FASN, GDI2, EEF1G, FIS1, ACSS2, HM13, RPL18A, SRGAP2, PFN2, CLTC, TUFM, PPP3CA, RHOA, SLC4A4, IQGAP2, CTSD, HSP90B1, PMP2, CKB, TMT1A, PPIA, ATP5MK, CNP, TMT1B, YWHAG, A2M, HNRNPK, PRDX2, LMCD1, NBAS, EHD3, CCT5, SFXN1, CAMK2B, MAPK1, MGST3, PNP, ATP5MF, SLC25A3, HNRNPR, PTBP1, NONO, TRIM28, SLC6A11, EIF5A, PYGB, GDI1, LRPPRC, CRIP2, HNMT, ME2, RPS17, HMGB1, ATP1A1, SLC1A3, SURF4, OGDH, H1-10, SNX2, RPS27A, SLC25A5

Column: Table_3.XLSX-Regulated_list-Gene_name
Caption: biological process, molecular function and cellular component, COG/KOG categories, and subcellular localization (Supplementary Materials 2–**4**)  Click here for additional data file
Genes (156): ECI1, RAN, RPS4X, PLP1, MAPK1, PPP2R1A, HBG1, PKM, HSD17B12, EPRS1, ALDH9A1, TRIM28, ATP1A2, ALDOC, HSP90AB1, NPEPPS, EHD3, SYN2, HMGB1, NBAS, DGUOK, GDA, SLC6A11, PPIA, YWHAQ, KBTBD11, MDH1, SPTAN1, ATP1B1, FGA, ALDOA, TUFM, HADHA, UBA1, SLC1A3, GPI, SLC25A5, ACAD8, NONO, CTSB, TBCB, PNP, H4C1, ENO1, PFN2, SLC25A24, PTBP1, PPA2, SLC25A6, TMT1A, CPNE3, GOT2, CANX, HNRNPK, PPIB, SURF4, EIF5A, ASCC3, TUBA1B, TMT1B, FHL1, SORD, ACSL3, CTNND1, RPL5, ETFA, HSP90AA1, SDHA, HBB, TPP2, GSTO1, ALDH1L1, GNG7, FASN, FIS1, MRPS9, SNX2, ACSS2, PYGB, ATP6V0A1, DPYSL3, GDI1, CTSD, RHOA, CCT5, ACOT7, PRDX2, RPS3A, LMCD1, OGDH, HM13, CLTC, THOP1, DYNC1H1, RPL6, SYN1, RPS27A, RPL3, ATG3, PDIA4, ATP1A1, EEF1G, GPM6A, CA2, PDCD6IP, CAMK2B, GNB1, STX1B, GAPVD1, MSN, NME2, FABP5, YWHAG, RPL18A, HNRNPR, PDIA3, HSP90B1, GDI2, HADHB, ME2, IDH2, ATP5MF, CRIP2, CYFIP2, SFXN1, SLC25A3, H1-10, SLC4A4, H1-4, DBI, SRGAP2, CISD1, CCT8, PMP2, CAPG, SPTBN1, SLC1A2, CNP, STIP1, CFL1, WARS1, LRPPRC, CKB, STX1A, PPP3CA, DECR1, IQGAP2, NDUFB6, EZR, A2M, ATP2B1, RPS17, H2AZ2, DPYSL2, PFN1, U2AF2

Column: Table_3.XLSX-Down_list-Gene_name
Caption: biological process, molecular function and cellular component, COG/KOG categories, and subcellular localization (Supplementary Materials 2–**4**)  Click here for additional data file
Genes (125): CTSB, DBI, SPTAN1, CTNND1, ATP1B1, HSP90B1, SORD, HNRNPR, FASN, SNX2, HMGB1, PLP1, CANX, PFN1, TBCB, SLC6A11, RPL3, PNP, CLTC, GPI, HM13, TUFM, ETFA, CRIP2, CNP, PDIA4, SLC25A3, RPL5, CAMK2B, CKB, HSP90AA1, RAN, A2M, UBA1, NBAS, CPNE3, PPIA, PPP2R1A, CAPG, PPIB, RHOA, PPP3CA, ENO1, YWHAG, DYNC1H1, MAPK1, TPP2, RPS4X, NONO, ATP1A2, H4C1, PDCD6IP, HNRNPK, RPL18A, ASCC3, CYFIP2, GDI2, ATG3, EIF5A, GNB1, CTSD, TUBA1B, SFXN1, CA2, SLC1A3, PRDX2, STIP1, KBTBD11, RPS27A, SLC4A4, GDI1, TMT1A, ATP1A1, ACSS2, ECI1, YWHAQ, RPS3A, FIS1, TMT1B, MSN, IQGAP2, HSP90AB1, DPYSL2, RPS17, SURF4, SLC25A5, SRGAP2, ALDOA, LRPPRC, H1-10, ATP5MF, PKM, PTBP1, EZR, WARS1, SLC1A2, GPM6A, PMP2, U2AF2, EPRS1, NME2, SLC25A6, ME2, NPEPPS, TRIM28, DPYSL3, H1-4, PDIA3, OGDH, ACSL3, PFN2, ATP2B1, CFL1, EEF1G, HSD17B12, SPTBN1, HADHB, EHD3, FGA, PYGB, CCT5, RPL6, CCT8, LMCD1, FHL1

Column: Table_3.XLSX-Up_list-Gene_name
Caption: biological process, molecular function and cellular component, COG/KOG categories, and subcellular localization (Supplementary Materials 2–**4**)  Click here for additional data file
Genes (32): ALDOC, ALDH9A1, GSTO1, ALDH1L1, ALDOA, DECR1, GAPVD1, NDUFB6, HBB, ATP6V0A1, H2AZ2, MRPS9, STX1B, DGUOK, CISD1, SDHA, ACOT7, ACAD8, PPA2, SYN2, HADHA, FABP5, SYN1, MDH1, GNG7, STX1A, HBG1, IDH2, THOP1, GOT2, GDA, SLC25A24

Column: Table_2.XLSX-Regulated_list-Gene_name
Caption: based on biological process, molecular function and cellular component, COG/KOG categories, and subcellular localization (**Supplementary Materials 2**)  Click here for additional data file
Genes (161): NDUFB6, ATP1B1, MRPS9, SLC1A3, PPA2, H2AZ2, SFXN1, HNMT, ALDH1L1, LRPPRC, PNP, GDI2, RPS17, GPI, PFN1, MDH1, HNRNPK, ATG3, NBAS, UBA1, EHD3, SNX2, BLVRA, ETFA, IDH2, CANX, GSTO1, EPRS1, GNG7, PLP1, PDIA4, ATP2B1, PTBP1, SYN1, DECR1, RPL3, TMT1A, TPP2, GOT2, SYN2, CLU, VCAN, SLC6A11, PPIB, SLC25A3, FGA, CTSB, COXFA4, HADHA, SLC25A5, CCT5, HSP90AA1, SPTAN1, IQGAP2, THOP1, KBTBD11, DYNC1H1, PDCD6IP, LMCD1, YWHAQ, CAPG, EZR, EEF1G, NME2, PPP2R1A, MSN, TUFM, ALDOA, HM13, CPNE3, ACSS2, DBI, SCRN1, CKB, RPS4X, CCT8, MGST3, U2AF2, CNP, HBB, ACSL3, ATP1A2, ASCC3, ATP6V0A1, ENO1, ATP1A1, BSG, CA2, TRIM28, CTNND1, PDIA3, HMGB1, CISD1, MATR3, SDHA, CFL1, ATP5MK, PYGB, CTSD, FHL1, NPEPPS, ATP5MF, GAPVD1, OGDH, GDI1, EIF5A, ACOT7, SLC1A2, RAN, GNB1, RPL6, GPM6A, A2M, GFAP, FASN, STX1B, ACAD8, FABP5, FIS1, PRDX2, SPTBN1, H1-4, HADHB, PFN2, H1-10, ALDOC, CAMK2B, RPS27A, STX1A, TUBA1B, HSD17B12, CRIP2, SLC25A6, ME2, PMP2, GDA, PPIA, RPL5, DPYSL2, MAPK1, WARS1, SLC4A4, ALDH9A1, DGUOK, RHOA, DPYSL3, NONO, RPS3A, SURF4, STIP1, CRPPA, PPP3CA, SLC25A24, TBCB, ECI1, RPL18A, YWHAG, HBG1, SORD, HSP90B1, SRGAP2

Column: Table_2.XLSX-Down_list-Gene_name
Caption: based on biological process, molecular function and cellular component, COG/KOG categories, and subcellular localization (**Supplementary Materials 2**)  Click here for additional data file
Genes (127): HADHB, NPEPPS, CKB, KBTBD11, MGST3, ETFA, NONO, CNP, RPS27A, HM13, VCAN, EZR, PPP3CA, RPS3A, SFXN1, ACSS2, IQGAP2, ACSL3, STIP1, CPNE3, RPL6, ATP5MK, FASN, CLU, SRGAP2, H1-4, U2AF2, CRIP2, EIF5A, SNX2, ATP2B1, OGDH, HSP90B1, PPIA, COXFA4, DPYSL3, MSN, PMP2, ENO1, PYGB, DBI, RPL5, GDI1, CTSB, FGA, NBAS, DYNC1H1, ATG3, TRIM28, PFN1, HMGB1, HSD17B12, SLC25A6, CCT8, ATP1B1, CTNND1, MATR3, ATP5MF, A2M, WARS1, CA2, SURF4, SLC25A3, PPP2R1A, RPS4X, PDIA4, ATP1A1, CCT5, GPI, PLP1, EPRS1, SORD, GDI2, ME2, PNP, SPTAN1, MAPK1, NME2, SPTBN1, RAN, HNMT, PRDX2, TMT1A, FIS1, GPM6A, YWHAQ, LRPPRC, SLC25A5, CAPG, EEF1G, FHL1, GNB1, TUFM, ALDOA, PDCD6IP, SLC4A4, SLC6A11, LMCD1, TBCB, CFL1, HSP90AA1, DPYSL2, UBA1, SLC1A2, CANX, RPL18A, H1-10, RHOA, CTSD, YWHAG, PDIA3, PFN2, ECI1, SLC1A3, SCRN1, ATP1A2, TPP2, RPL3, ASCC3, BSG, RPS17, CAMK2B, HNRNPK, PPIB, TUBA1B, EHD3, PTBP1
